Paper: PMC13616802
Gene lists read by software from the paper's tables and supplementary files (Rummagene). Names were converted to human gene symbols, whatever the organism studied; row order is not kept.

Column: v1.xml-TABLE_2-Protein
Genes (9): IL3, CCL2, IL6, TNFSF10, CXCL13, CCL1, CCL13, IL15, IL22

Column: DataSheet1.pdf-5-Protein
Genes (15): IL27, IL22, CCL13, TPO, EGF, IL4, TSLP, IL7, CCL8, IL17F, KITLG, IFNL2, LIF, IL3, CCL27
